Paper: PMC3218822
Gene lists read by software from the paper's tables and supplementary files (Rummagene). Names were converted to human gene symbols, whatever the organism studied; row order is not kept.

Column: gb-2011-12-7-226.nxml--Gene_names
Caption: Autophagy-related 8 proteins (Atg8s) are one of the 62 highly conserved eukaryote-specific protein families [**1**]  Human ATG8 genesGATE-16/GABARAPL2/GEF2GABARAPL1/GEC1GABARAPMAP1LC3AMAP1LC3BMAP1LC3B2MAP1LC3C
Genes (5): GABARAP MAP1LC3A MAP1LC3B MAP1LC3B2 MAP1LC3C
